Paper: PMC11094261
Gene lists read by software from the paper's tables and supplementary files (Rummagene). Names were converted to human gene symbols, whatever the organism studied; row order is not kept.

Column: Table2.xlsx-Sheet1-ID
Genes (58): F2RL3 AKT3 COL1A2 F7 PLAUR ADCY3 PLAU F8 SERPINA1 FYN COL1A1 MAPK12 F2R SRC PROCR ITPR1 NOS3 C1QC PIK3CG VWF C1S SERPINF2 COL3A1 RASGRP1 C1QA C3 C1R MASP1 MAPK13 PLA2G4F MYLK C4B PIK3R1 F2RL2 ACTG1 PTGS1 ITGB2 F12 SNAP23 PIK3CA MAPK1 SYK ITGA2 C1QB TLN2 FCER1G CFB MAPK11 PRKCZ C6 C7 RASGRP2 F3 PROS1 ADCY5 C4A CFH MASP2

Column: Table1.xlsx-Sheet1-gene_names
Genes (203): RASGRP1 PTGS1 PLA2G4E JMJD7-PLA2G4B SERPINF2 LCP2 AKT2 FYN GNAI3 MAPK13 PLCB2 SERPINB2 CD55 RASGRP2 C1QB ADCY6 RAP1A GP5 PPP1CC PIK3R2 FGG C7 C4B C1QA SERPINC1 PLAUR ROCK2 LYN AKT3 PIK3R3 KLKB1 GUCY1B1 MAPK3 PRKG1 C1S PLAT PIK3CB APBB1IP PLCB3 C4BPB NOS3 VWF PLA2G4D PRKACG C3AR1 ITGB2 SERPIND1 SERPINE2 PLA2G4B COL1A1 C1R F2RL2 ADCY8 MAPK1 PLCB1 CFD PROS1 ITGB3 FCGR2A THBD CFI PLG GNAI2 F3 GP6 PPP1R12A PLCG2 TFPI GUCY1A1 CPB2 COL1A2 AKT1 STIM1 ADCY1 C4A ACTG1 C6 F13A1 PIK3CD ITPR1 VASP MBL2 MAPK14 ITGAM COL3A1 ITPR2 VAMP8 CD46 BDKRB2 PRKCI FERMT3 CR1L TBXA2R MASP1 VTN MYLK3 CFHR4 PLAU C8B SERPINA1 ADCY3 F13B F2 PRKACB FGB SERPINA5 BTK CFHR3 BDKRB1 PPP1CA F11 ADCY5 RHOA MYLK4 GP1BA C4BPA MYLK2 ADCY2 GNAQ SERPING1 SNAP23 CFH TLN2 F7 VSIG4 PIK3R6 C5AR1 C1QC MYL12A SERPINE1 ITGA2 MYL12B F2R PRKG2 GP1BB P2RX1 TLN1 CFHR1 PIK3CA TBXAS1 GNAS PIK3R1 F2RL3 MAPK12 C2 P2RY12 ACTB PROCR PRKACA C5 ITGB1 CFB CR1 FGA GUCY1A2 ROCK1 ADCY7 CD59 PLA2G4C PPP1CB CR2 PTGIR ARHGEF12 PIK3CG RAP1B SYK GP9 PLA2G4F CLU MASP2 C3 FCER1G ARHGEF1 C8A ORAI1 F5 ITGAX ARHGAP35 KNG1 MYLK F10 CFHR2 ITGA2B A2M GNAI1 PIK3R5 F12 ITPR3 ADCY9 SRC C8G CFHR5 C9 MAPK11 PROC F8 F9 ADCY4 PLCB4 PRKCZ PLA2G4A GNA13 P2RY1
